Gene lists read by software from the paper's tables and supplementary files (Rummagene). Names were converted to human gene symbols, whatever the organism studied; row order is not kept.

Genes (1840): AAMDC, AATF, ABCE1, ABCF1, ABHD11, ABI3BP, ACAA1, ACAA2, ACADM, ACADVL, ACAP1, ACAP2, ACAT1, ACBD3, ACBD5, ACBD6, ACER3, ACIN1, ACOT13, ACP1, ACRBP, ACTN1, ACY1, ADAM10, ADAM15, ADCY4, ADD3, ADIRF, ADK, ADRM1, AGER, AGPAT3, AGPS, AGTPBP1, AIDA, AIF1, AIG1, AIMP1, AK1, AK8, AKAP9, AKR1A1, ALB, ALDH2, ALDH3A1, ALDH7A1, ALDOA, ALG1, ALG5, ALKBH3, ALKBH7, AMDHD2, AMZ2, ANAPC11, ANAPC5, ANKRD12, ANKRD26, ANKRD35, ANO6, ANP32A, ANP32B, ANTKMT, ANXA1, ANXA2, AP1S3, AP2S1, APIP, APLP2, APOA2, APOC1, APOC3, APOE, APPL1, ARB2A, AREG, ARFGAP3, ARFIP1, ARGLU1, ARHGAP17, ARHGAP18, ARHGAP29, ARHGEF6, ARID4A, ARID4B, ARID5B, ARL13B, ARL3, ARL6IP4, ARPC1B, ARPC2, ARPC3, ARPC4, ARPC5L, ASAP1, ASL, ASPH, ASPSCR1, ASRGL1, ATAD1, ATAD2, ATE1, ATF2, ATF3, ATG16L2, ATG3, ATP1A1, ATP2B1, ATP5F1D, ATP5F1E, ATP5IF1, ATP5MC1, ATP5MC3, ATP5ME, ATP5MF, ATP5MG, ATP5MK, ATP5PB, ATP5PF, ATP5PO, ATP6V0B, ATP6V1C1, ATRAID, ATRX, ATXN3, AUP1, AURKAIP1, B2M, B9D1, BAG6, BARD1, BAX, BAZ1A, BAZ2A, BAZ2B, BBS5, BBX, BCAM, BCAP29, BCCIP, BCKDHB, BCL2L12, BCL7C, BCLAF1, BDP1, BET1, BIRC2, BIRC3, BIRC5, BLOC1S1, BLVRA, BLVRB, BNIP2, BOLA2B, BOP1, BPHL, BRD7, BRD8, BRK1, BRMS1, BRMS1L, BROX, BSCL2, BSG, BTF3, BTF3L4, BUB1, BUB3, BUD23, BUD31, C3, CA4, CACUL1, CACYBP, CADM1, CALCOCO2, CALCRL, CALD1, CALM1, CALM3, CALR, CAMK2G, CAMKMT, CAMTA1, CANX, CAPG, CAPS2, CAPZB, CARD19, CARHSP1, CARS2, CAST, CBX5, CCAR1, CCDC107, CCDC136, CCDC146, CCDC167, CCDC175, CCDC18, CCDC181, CCDC25, CCDC34, CCDC43, CCDC66, CCDC7, CCDC88A, CCDC91, CCDC97, CCL15, CCL21, CCNB1, CCNB2, CCND2, CCNH, CCNL1, CCPG1, CCS, CCSER2, CCT2, CCT5, CCT8, CD2AP, CD2BP2, CD37, CD38, CD3D, CD44, CD46, CD47, CD55, CD58, CD63, CD74, CDC123, CDC14A, CDC20, CDC25C, CDC27, CDC42, CDC42BPA, CDC5L, CDCA3, CDCA8, CDHR5, CDK5RAP2, CDK7, CDKL2, CDKN1C, CDKN3, CELA1, CENPE, CENPF, CENPT, CENPU, CEP112, CEP164, CEP170, CEP295, CEP350, CEP44, CEP57, CEP63, CEP83, CEP85L, CEP89, CFAP119, CFAP144, CFAP210, CFAP36, CFAP45, CFAP46, CFAP53, CFAP70, CFD, CFDP1, CGA, CHCHD1, CHCHD10, CHCHD3, CHCHD6, CHCHD7, CHD1, CHD2, CHD9, CHID1, CHIT1, CHKB, CHMP2A, CHPT1, CHRNE, CHURC1, CIAO2B, CIAPIN1, CIB1, CIBAR1, CIMAP1B, CIRBP, CIRSR, CISD1, CISD3, CKB, CKMT1A, CKS2, CLASRP, CLCN3, CLGN, CLIC3, CLK4, CLTA, CLTB, CLU, CMC1, CMC2, CNBP, CNIH4, CNPY2, CNTLN, CNTRL, COMMD1, COMMD6, COMMD7, COMTD1, COPE, COPS3, COPS5, COPS6, COPS9, COPZ2, CORO1A, COXFA4, CPA1, CPA2, CPB1, CPNE3, CPSF7, CPVL, CRBN, CRCP, CRELD2, CRIP1, CRISP3, CRYBG2, CRYZL1, CSDE1, CSNK1A1, CSNK2B, CSPP1, CSRP2, CST3, CST6, CSTB, CTNNBL1, CTRB1, CTRC, CTRL, CTSB, CTSC, CTSH, CTTNBP2NL, CUTA, CUX1, CXCL11, CXCL12, CXCL9, CYSTM1, CYTH2, DAB2, DAD1, DALRD3, DAP3, DAPL1, DAXX, DBF4, DBI, DBP, DCN, DCTN3, DDAH2, DDRGK1, DDX17, DDX39A, DDX39B, DDX46, DDX5, DECR1, DECR2, DEK, DENR, DERL3, DGUOK, DHDH, DHPS, DHRS7, DHX29, DHX36, DHX9, DIS3L2, DIXDC1, DKC1, DKKL1, DLGAP5, DMKN, DNAJA1, DNAJB1, DNAJB12, DNAJC15, DNAJC17, DNAJC19, DNAJC21, DNAJC3, DNAJC4, DNAJC7, DNAJC8, DNAJC9, DNASE1L3, DNLZ, DNMT1, DOCK10, DPCD, DPEP1, DPM1, DPP4, DPP7, DPY30, DPYD, DPYS, DRAM2, DRAP1, DRC12, DRC8, DSTN, DTNB, DTNBP1, DUT, DXO, DYDC1, DYNC1I2, DYNC2LI1, DYNLL2, DYNLRB1, DYNLT1, DYNLT2B, ECHDC2, ECI2, ECM1, ECSCR, EDF1, EEA1, EEF1A1, EEF1B2, EEF1D, EEF1G, EEF2K, EEF2KMT, EHBP1, EHMT2, EIF1, EIF1AX, EIF2AK4, EIF2B3, EIF2S3, EIF3A, EIF3C, EIF3F, EIF3G, EIF3H, EIF3I, EIF3J, EIF3K, EIF3L, EIF3M, EIF4A2, EIF4B, EIF4G2, EIF5, EIF5B, EIF6, ELAPOR1, ELF2, ELOB, ELOC, EMC9, EMG1, EML4, EMP2, EMP3, ENO2, ENOSF1, EPCAM, EPHX1, EPRS1, EPS15, ERCC1, ERGIC3, ERICH1, ERICH2, ERLEC1, ERP44, ESD, ESF1, ESPN, ETAA1, ETFA, ETFB, ETHE1, ETV2, EVI5, EWSR1, EXOC5, EXOC7, EXOSC1, EXOSC5, EXOSC7, EXOSC8, EXOSC9, EZH1, EZR, FABP1, FABP12, FABP3, FABP5, FABP6, FAH, FAM114A1, FAM13A, FAM13B, FAM13C, FAM161A, FAM162A, FAM204A, FAM216A, FAM221A, FAM228B, FAM229A, FAM229B, FAM50A, FAM76A, FAM81B, FASTK, FAU, FBL, FBXO9, FCER1G, FCGRT, FCHO2, FDPS, FDX1, FERMT2, FGGY, FIBP, FIS1, FKBP11, FKBP1A, FKBP2, FKBP3, FKBP5, FLACC1, FLAD1, FLT3LG, FMO2, FNBP1L, FNBP4, FOS, FOXP1, FRG1, FSIP1, FST, FTH1, FTL, FUCA1, FUS, FXN, FXR1, FXYD1, FXYD2, FXYD3, FXYD4, FXYD5, FYB1, FYRD1, G3BP2, GADD45B, GALE, GALT, GAMT, GAPDH, GATC, GCC2, GCH1, GGNBP2, GHITM, GIGYF2, GINM1, GK, GKAP1, GLIPR1L2, GLO1, GLOD4, GMFG, GMNN, GMPS, GNB1, GNG5, GNGT2, GNL2, GNL3, GNPDA1, GNPTG, GOLGA1, GOLGA2, GOLGA4, GOLGB1, GOLIM4, GOLM2, GON7, GPAA1, GPALPP1, GPATCH11, GPATCH4, GPCPD1, GPN3, GPR160, GPS2, GPT, GPX4, GRB2, GRIPAP1, GRK4, GSK3B, GSN, GSPT1, GSS, GSTK1, GSTM3, GSTO1, GTF2A2, GTF2F1, GTF2H1, GTF2H4, GTF2H5, GTF2I, GTF3A, GTSE1, GUF1, GUK1, GULP1, GZMA, HACD2, HAGH, HAX1, HBEGF, HCFC1R1, HDAC2, HDAC5, HDDC2, HDLBP, HECTD1, HEMGN, HERPUD1, HEXA, HEXB, HIKESHI, HINT1, HINT2, HIP1, HIRIP3, HMBOX1, HMGB1, HMGN2, HMGN3, HNRNPA1, HNRNPA2B1, HNRNPC, HNRNPDL, HNRNPH3, HNRNPK, HNRNPR, HOOK3, HP1BP3, HPGD, HPRT1, HRAS, HSBP1, HSCB, HSD17B8, HSDL2, HSP90AA1, HSP90AB1, HSP90B1, HSPA14, HSPA4L, HSPB1, HSPD1, HSPE1, HSPH1, HYI, HYPK, ICAM2, ICAM3, ID2, IDH3G, IER3IP1, IFI30, IFI35, IFI6, IFT25, IFT27, IFT38, IFT43, IFT57, IFT81, IGF1, IGFBP7, IK, IL18, IL1R2, IL33, IL6ST, ILF3, IMMP1L, IMMT, IMP4, IMPDH2, INPP5F, INS, INTS8, IPO5, IQANK1, IQGAP2, IRF2, IRF3, ISCA1, ISG20, ITGA4, ITGA6, ITGB1BP1, ITM2B, ITSN2, IZUMO2, JAK1, JAM2, JMJD1C, JOSD2, JPT1, JTB, KARS1, KAT6B, KDM5B, KHDRBS3, KIF15, KIF21A, KIF2A, KIF2C, KIF9, KIN, KIZ, KLF5, KLHDC1, KMT2C, KMT2E, KNG1, KNL1, KNSTRN, KRAS, KRT10, KRT18, KRT19, KRT7, KRTCAP2, KRTDAP, KTN1, LACTB, LAMP2, LAMTOR2, LAMTOR4, LAMTOR5, LAPTM4A, LARP1B, LARP7, LBP, LCA5, LCN2, LCORL, LEPROTL1, LGALS1, LGALS3, LIAS, LIMA1, LIN37, LMAN2, LMBR1, LMNA, LMO7, LOXL1, LPGAT1, LPIN2, LRRCC1, LRRFIP1, LRRFIP2, LSM12, LSM14A, LSM3, LSM5, LSM6, LSM8, LTC4S, LTF, LTN1, LTO1, LUC7L, LY96, LYAR, LYRM7, LYVE1, LYZ, LZIC, MACO1, MACROD1, MAD2L2, MAGOH, MAL, MALSU1, MAMDC4, MAN2B1, MAN2B2, MAP1LC3A, MAP1LC3B, MAP2K2, MAP4K1, MAP4K5, MAP7D1, MARCKS, MBD1, MBNL1, MCOLN1, MCPH1, MCRIP2, MCTS1, MCUB, MDH2, MEA1, MECOM, MED29, MED6, MEF2C, METTL25, METTL26, METTL3, METTL5, MFAP1, MFAP5, MFF, MGLL, MGP, MGST2, MGST3, MIA, MIA2, MIB2, MICAL1, MICOS10, MICU2, MICU3, MIER1, MIF, MIIP, MIOS, MIOX, MIPEP, MITD1, MIX23, MKI67, MLEC, MLF1, MLLT10, MNS1, MOCS2, MORC3, MORF4L1, MORN2, MORN5, MOSPD3, MPC2, MPHOSPH8, MPZL1, MRAS, MRGBP, MROH1, MRPL11, MRPL12, MRPL13, MRPL2, MRPL20, MRPL21, MRPL22, MRPL24, MRPL27, MRPL30, MRPL37, MRPL39, MRPL47, MRPL51, MRPL52, MRPL55, MRPL58, MRPS16, MRPS18C, MRPS26, MRPS6, MRTO4, MSH3, MSL3, MSN, MSRB3, MT-CO1, MT-CO3, MTCH2, MTDH, MTF2, MTIF3, MTPN, MUS81, MUSTN1, MVB12A, MYCBPAP, MYDGF, MYL6, MYL6B, MZT2B, N4BP2, N4BP2L2, NAA15, NAA38, NABP1, NACA, NAE1, NAF1, NAP1L1, NAP1L4, NAPG, NAPRT, NAPSA, NARF, NASP, NAV1, NAXE, NBEAL1, NBN, NCAPG2, NCKAP5, NCOR1, NDC80, NDFIP1, NDRG3, NDUFA1, NDUFA11, NDUFA12, NDUFA13, NDUFA2, NDUFA3, NDUFA6, NDUFA7, NDUFA8, NDUFA9, NDUFAB1, NDUFAF1, NDUFAF3, NDUFAF6, NDUFAF8, NDUFB10, NDUFB11, NDUFB2, NDUFB4, NDUFB5, NDUFB6, NDUFB7, NDUFB8, NDUFB9, NDUFC1, NDUFC2, NDUFS2, NDUFS4, NDUFS6, NDUFS7, NDUFS8, NDUFV1, NDUFV2, NDUFV3, NEDD8, NEK1, NELFE, NEMF, NENF, NFIB, NFIC, NFIX, NFKBIA, NFRKB, NGDN, NHP2, NIFK, NIPBL, NIPSNAP2, NKTR, NMB, NME4, NME7, NMRAL1, NMRK1, NOC4L, NOL7, NOL8, NOP10, NOP53, NOP58, NOSTRIN, NPC2, NPDC1, NPL, NPM1, NPM3, NQO2, NR2C2AP, NR3C1, NRDC, NRG4, NSA2, NSD1, NSMCE1, NSMCE2, NSMCE4A, NSRP1, NT5C, NT5DC1, NT5DC4, NTAN1, NTHL1, NUB1, NUCB2, NUCKS1, NUCLEOLIN, NUDC, NUDT14, NUDT21, NUDT22, NUDT5, NUF2, NUFIP1, NUP50, NUSAP1, OAS1, OAZ1, OCIAD2, ODF2, OFD1, OLA1, OPTN, OSBPL1A, OSBPL8, OSBPL9, OSCP1, OSGEP, OST4, OSTF1, OSTM1, OTUD3, OXSR1, PA2G4, PABPC1, PABPN1, PAFAH1B1, PAFAH1B3, PAIP2, PAK1IP1, PAK2, PAM16, PAOX, PAPOLA, PARK7, PARL, PARN, PBDC1, PBK, PBRM1, PCM1, PCMTD2, PCSK1N, PCYT1A, PDCD5, PDE8A, PDGFA, PDGFD, PDHB, PDIA3, PDIA4, PDLIM4, PDLIM7, PDPK1, PDSS1, PEBP4, PEMT, PET100, PEX16, PEX3, PFDN2, PFDN4, PFDN5, PFDN6, PFN1, PGLS, PGLYRP1, PGM5, PHACTR1, PHF14, PHF20, PHF20L1, PHF6, PHGDH, PHPT1, PHTF1, PHYH, PI16, PICALM, PIGF, PINX1, PIR, PITPNB, PITPNM2, PKHD1L1, PKIB, PKN2, PLA2G1B, PLA2G7, PLAAT1, PLAC9, PLBD1, PLEKHA5, PLGRKT, PLIN2, PLTP, PMP22, PNISR, PNKP, PNLIP, PNLIPRP1, PNN, PNPLA4, POLB, POLD2, POLR1H, POLR2F, POLR2G, POLR2I, POLR2J, POLR2L, POLR3C, POLRMT, PPDPF, PPFIBP1, PPIA, PPIG, PPIH, PPIL4, PPM1G, PPM1K, PPP1R12A, PPP1R14A, PPP1R14B, PPP1R1A, PPP1R2, PPP1R35, PPP2R2A, PPP2R2D, PPP3CC, PPP4R3B, PQBP1, PRC1, PRDX1, PRDX2, PRDX4, PRDX5, PRDX6, PRELID1, PRELID2, PRKAR2A, PRKCSH, PRMT1, PRPF40A, PRRC2C, PRSS2, PRSS57, PRTFDC1, PSENEN, PSIP1, PSMA2, PSMA3, PSMA4, PSMA5, PSMA6, PSMA7, PSMB1, PSMB10, PSMB2, PSMB3, PSMB4, PSMB8, PSMB9, PSMC2, PSMC3, PSMC5, PSMC6, PSMD11, PSMD12, PSMD14, PSMD4, PSMD8, PSME1, PSME2, PSME3, PSME3IP1, PSMG1, PSMG2, PSMG4, PTGDS, PTGR1, PTN, PTOV1, PTP4A2, PTPMT1, PTPN18, PTPN6, PTPRE, PTRH1, PTTG1, PTTG1IP, PWP1, PXK, R3HDM2, RAB10, RAB11A, RAB14, RAB24, RAB2A, RABAC1, RABEP1, RABGGTA, RABL2B, RAC1, RAD17, RAD23A, RALA, RALBP1, RALY, RAMP2, RAN, RANBP1, RANBP3, RARRES2, RASA3, RASGRP2, RBL2, RBM25, RBM27, RBM39, RBM8A, RBMS1, RBMS3, RBP1, RBP2, RBP4, RBPMS, RBX1, RDX, REEP3, RENBP, RER1, RETN, REV3L, REXO2, RFC1, RFC4, RFESD, RFXANK, RGS12, RHOQ, RHOT1, RIIAD1, RIOK3, RMDN1, RNASEH2A, RNASEH2B, RNASEH2C, RNASEK, RNASET2, RNF10, RNF13, RNF130, RNF149, RNF181, RNF216, RNF31, RNH1, RNMT, ROCK1, ROPN1L, RPAIN, RPGRIP1, RPL10, RPL10A, RPL11, RPL12, RPL13A, RPL14, RPL18, RPL18A, RPL19, RPL22L1, RPL23, RPL23A, RPL24, RPL26, RPL26L1, RPL27, RPL27A, RPL28, RPL3, RPL30, RPL31, RPL34, RPL35, RPL36, RPL37, RPL37A, RPL38, RPL4, RPL7A, RPL8, RPL9, RPLP0, RPLP1, RPLP2, RPN2, RPP21, RPP30, RPS11, RPS12, RPS13, RPS14, RPS15, RPS15A, RPS16, RPS17, RPS18, RPS19, RPS2, RPS20, RPS21, RPS23, RPS24, RPS25, RPS27, RPS27A, RPS27L, RPS28, RPS29, RPS3, RPS3A, RPS4X, RPS5, RPS6, RPS6KC1, RPS7, RPS8, RPS9, RPSA, RRAS, RRBP1, RRP1B, RRP9, RSF1, RSL1D1, RSRC2, RTF1, RTF2, RTN3, RTN4IP1, RUFY1, RUFY2, RUVBL2, RWDD1, RWDD4, S100A1, S100A11, S100A12, S100A13, S100A2, S100A4, S100A6, S100A8, S100A9, S100P, SAFB2, SAG, SAMD12, SAMD4A, SAMM50, SAP18, SARNP, SAT1, SAT2, SAXO6, SBDS, SBSN, SBSPON, SCAF11, SCAMP2, SCAPER, SCFD1, SCG3, SCGB3A1, SCGB3A2, SCLT1, SCYL1, SDC2, SDHB, SDR16C5, SEC11C, SEC14L1, SEC61B, SEC61G, SEC62, SEC63, SECISBP2, SELENOF, SELENOH, SELENOK, SELENOS, SELENOV, SELENOW, SEM1, SENP6, SERBP1, SERF2, SERHL2, SERPINA1, SERPINF1, SETD5, SF3B2, SF3B6, SFPQ, SFTPC, SGCA, SGF29, SGMS1, SGO2, SH3BGRL3, SH3GLB1, SHARPIN, SHTN1, SIVA1, SKA2, SKIC8, SKP1, SLC16A9, SLC20A1, SLC25A13, SLC25A3, SLC35D1, SLC37A1, SLC38A1, SLC4A2, SLC4A7, SLC75A1, SLCO1A2, SLIRP, SLMAP, SLTM, SLX1A, SLX9, SMAP1, SMAP2, SMARCA5, SMARCC2, SMC2, SMC3, SMC5, SMC6, SMDT1, SMIM11, SMIM14, SMIM20, SNAP29, SNAPC1, SNCG, SNF8, SNRPB, SNRPD1, SNRPD3, SNRPE, SNRPF, SNRPN, SNU13, SNX10, SNX14, SNX2, SNX27, SNX6, SOD1, SOD2, SON, SOX6, SP110, SPAG16, SPAG17, SPARCL1, SPATA1, SPATA24, SPATA6, SPATS2, SPC25, SPCS1, SPCS3, SPEF2, SPMIP8, SPRYD7, SPTBN1, SREK1, SREK1IP1, SRFBP1, SRI, SRM, SRP14, SRP19, SRP54, SRP72, SRPK1, SRPK2, SRPRA, SRRM1, SRRM2, SRRT, SRSF11, SRSF2, SRSF5, SRSF7, SSB, SSR2, SSR4, SSX2IP, ST6GALNAC2, STAB1, STAM, STAP2, STAT1, STAT3, STAT4, STAU1, STK39, STMN1, STMN2, STOML2, STRBP, STX4, STX7, STX8, STXBP2, SUCLG1, SUDS3, SUGT1, SUMO2, SUPT3H, SUPT4H1, SURF2, SUZ12, SWI5, SYCE2, SYCN, SYNCRIP, SYNGR1, SYNRG, TACC3, TAF1, TAF10, TAF11, TAF12, TAF1D, TALDO1, TAMM41, TAOK3, TAPBP, TASP1, TATDN1, TAX1BP1, TBC1D12, TBC1D15, TBC1D5, TBCA, TBCB, TBL1X, TCEA1, TCEA2, TCERG1, TCF25, TCF4, TECR, TEKT2, TERF1, TESC, TEX35, TEX9, TFAM, TFB1M, TFDP2, TFF3, TFPI, TGS1, THAP3, THAP4, THEM5, THOC2, THOC7, THUMPD3, THYN1, TIMCC, TIMD4, TIMP1, TIMP2, TJP1, TJP3, TKT, TLK1, TLN1, TM9SF2, TMBIM4, TMBIM6, TMEM126A, TMEM134, TMEM144, TMEM147, TMEM176A, TMEM176B, TMEM179B, TMEM191C, TMEM205, TMEM208, TMEM220, TMEM256, TMEM258, TMEM50B, TMEM59, TMEM91, TMF1, TMOD3, TMPO, TMSB10, TMSB4X, TMX4, TNFSF10, TNFSF13B, TNNI2, TNNT2, TNRC6B, TOMM22, TOMM34, TOMM5, TOMM6, TOMM7, TOP1, TOP2A, TOR3A, TP53BP2, TPD52L2, TPGS2, TPM1, TPM2, TPM4, TPR, TPRKB, TPT1, TPX2, TRA2B, TRAF3IP3, TRAM1, TRAP1, TRAPPC10, TRAPPC2, TRAPPC2L, TRAPPC3, TRAPPC6A, TRAPPC6B, TRAPPC8, TRDMT1, TREH, TRIM37, TRIP11, TRIP12, TRMT112, TRMT13, TRNAU1AP, TRPM7, TRPT1, TRPV2, TSKS, TSLIG1, TSPAN16, TSPAN8, TSTD3P, TTC19, TTC3, TTR, TUSC3, TWF1, TXN, TXNDC17, TXNL1, TXNRD1, TYMP, TYROBP, TYW3, U2AF1, U2SURP, UBA52, UBAP2, UBB, UBE2A, UBE2B, UBE2C, UBE2D1, UBE2D2, UBE2F, UBE2H, UBE2J1, UBE2K, UBE2N, UBE2Q2, UBE3A, UBL5, UBL7, UBN1, UBN2, UBXN1, UBXN11, UBXN4, UBXN8, UCHL3, UCHL5, UFD1, UFL1, UIMC1, ULK4, UPF3B, UPK3A, UPP1, UROD, USO1, USP1, USP15, USP16, USP2, USP33, USP48, USP8, USPL1, UVRAG, UXT, VAMP3, VAMP4, VAMP5, VAPA, VARS1, VASP, VAV3, VBP1, VCP, VDAC2, VDAC3, VIM, VPS13A, VPS13C, VPS28, VPS36, VPS4A, VRK1, VRK3, VSIG2, VTI1B, WAPL, WAS, WASHC3, WASHC4, WASL, WBP11, WBP4, WDFY1, WDR48, WDR74, WDR83OS, WFDC2, XPA, XRN1, XRN2, YAF2, YBX1, YBX3, YEATS4, YIF1A, YIPF6, YJEFN3, YKT6, YTHDC2, ZC3H10, ZC3H11A, ZC3H14, ZC3H15, ZC3H7A, ZCCHC17, ZCRB1, ZDHHC3, ZFAND2A, ZFAND2B, ZFAND5, ZFAND6, ZFP91, ZFR, ZKSCAN1, ZNF106, ZNF268, ZNF322, ZNF326, ZNF354A, ZNF385B, ZNF414, ZNF568, ZNF593, ZNF638, ZNF699, ZNF75A, ZNHIT1, ZNRF1, ZRANB2
Column: elife-70692-supp2.xlsx-table3E-geneR1A_uniq

Genes (1282): AAMDC, ABCA10, ABCE1, ABCF1, ABHD11, ACAA1, ACADM, ACAP2, ACAT1, ACBD3, ACBD5, ACBD6, ACOT13, ACP1, ACSL3, ACTB, ACTN1, ACTR1A, ADAM15, ADH5, ADIRF, ADRM1, ADSL, AIG1, AIMP1, AK1, AKAP9, AKR1A1, AKR1E2, ALDH2, ALDH7A1, ALDOA, ALG3, ALG5, ALKBH7, AMDHD2, ANAPC11, ANAPC5, ANKRD12, ANKRD26, ANO6, ANP32A, ANP32B, ANTKMT, ANXA1, ANXA2, AP1S3, AP2B1, AP2S1, APLP2, APOC1, APOC3, APOE, APPL1, ARB2A, AREG, ARFGAP3, ARHGAP10, ARHGAP29, ARHGEF7, ARID4A, ARID4B, ARID5B, ARL13B, ARL6IP4, ARMCX3, ARPC1B, ARPC2, ARPC3, ARPC4, ARPC5L, ASAP1, ASL, ASPSCR1, ATG3, ATP2B1, ATP5F1A, ATP5F1D, ATP5F1E, ATP5IF1, ATP5MC1, ATP5MC3, ATP5MF, ATP5MG, ATP5MK, ATP5PF, ATP5PO, ATP6V0B, ATRAID, ATRX, ATXN3, AUP1, AURKAIP1, BAG6, BARD1, BAX, BAZ1A, BAZ2A, BAZ2B, BBX, BCAM, BCAP29, BCL7C, BCLAF1, BDP1, BET1, BIRC3, BLOC1S1, BLVRA, BLVRB, BNIP2, BOLA2B, BPHL, BRD4, BRI3, BRK1, BRMS1, BSCL2, BSG, BTF3, C3, CA4, CALCOCO2, CALD1, CALM1, CALM3, CALR, CAMK2G, CAMTA1, CANX, CAPG, CARD19, CAST, CBLC, CCAR1, CCDC107, CCDC167, CCDC25, CCDC34, CCDC43, CCDC91, CCDC97, CCL15, CCND2, CCNH, CCNL1, CCPG1, CCS, CCSER2, CCT2, CCT3, CCT5, CCT8, CD2AP, CD2BP2, CD3D, CD47, CD55, CD58, CD63, CDADC1, CDC20, CDC27, CDC40, CDC42, CDC5L, CDKN1C, CDKN3, CENPU, CEP112, CEP164, CEP170, CEP89, CFAP36, CFD, CFDP1, CHCHD1, CHCHD10, CHCHD5, CHCHD6, CHCHD7, CHD1, CHD2, CHD3, CHGB, CHI3L1, CHID1, CHIT1, CHMP2A, CHPT1, CHURC1, CIAO2B, CIB1, CIRBP, CIRSR, CISD1, CKB, CKMT1A, CLASRP, CLEC2B, CLU, CLYBL, CNBP, CNIH4, CNPY2, COMMD1, COMMD6, COMMD7, COMTD1, COPE, COPS5, COPS6, COPS9, COPZ2, COXFA4, CPB1, CPNE3, CPSF7, CRCP, CRELD2, CRIP1, CSNK1A1, CSNK2B, CST3, CST6, CSTB, CTNNBL1, CTSC, CUTA, CUX1, CWC25, CXADR, CXCL11, CXCL8, CXCL9, CYRIB, CYSLTR1, CYTH2, DAB2, DAD1, DALRD3, DAPL1, DAXX, DBF4, DBI, DCN, DCTN3, DDAH2, DDRGK1, DDX18, DDX21, DDX39B, DDX46, DECR1, DEK, DGUOK, DHDH, DHRS7, DHX29, DHX36, DIXDC1, DKC1, DLL3, DMKN, DNAJB12, DNAJC15, DNAJC17, DNAJC19, DNAJC21, DNAJC3, DNAJC4, DNAJC7, DNAJC8, DNASE1L3, DNLZ, DNMT1, DOCK11, DPM1, DPP7, DPY30, DRAP1, DRC12, DSCC1, DSTN, DUT, DXO, DYNLRB1, ECH1, ECI2, ECM1, ECSCR, EDF1, EEA1, EEF1B2, EEF1D, EEF1G, EEF2K, EEF2KMT, EIF1, EIF1AX, EIF2AK4, EIF2B3, EIF3C, EIF3D, EIF3F, EIF3G, EIF3H, EIF3I, EIF3J, EIF3K, EIF3L, EIF3M, EIF4A1, EIF4B, EIF5, EIF5B, EIF6, ELOB, ELOC, EMC9, EMG1, EML4, EMP2, EMP3, ENO2, ERCC1, ERGIC3, ERICH1, ERLEC1, ERP44, ESD, ESF1, ETAA1, ETFA, ETFB, ETHE1, ETV2, EXOSC7, EXOSC8, EZR, FABP1, FABP5, FAM133B, FAM13C, FAM162A, FAM221A, FAM25A, FAM3C, FAM50A, FAM76B, FAU, FBL, FBXO9, FCGRT, FDPS, FDX1, FERMT2, FIBP, FIS1, FKBP11, FKBP1A, FKBP2, FKBP5, FLAD1, FLOT1, FLT3LG, FNBP1L, FNBP4, FOXP1, FRG1, FST, FTH1, FTL, FUCA1, FUS, FXN, FXYD1, FXYD2, FXYD4, FXYD5, FYB1, FYRD1, GADD45B, GALT, GAPDH, GATC, GCC2, GCH1, GHITM, GK, GMFG, GNB1, GNG5, GNL2, GNPDA1, GOLGA4, GOLIM4, GOLM2, GPALPP1, GPATCH11, GPATCH4, GPCPD1, GPI, GPR160, GPS2, GPT, GPX4, GRB2, GRIPAP1, GRK2, GRK4, GSK3B, GSN, GSPT1, GSTM3, GSTO1, GTF2A2, GTF2F1, GTF3A, GUK1, HAX1, HBEGF, HCST, HDDC2, HECTD1, HEXA, HEXB, HIGD1B, HIKESHI, HINT1, HINT2, HMGB2, HMGN2, HNRNPA1, HNRNPA2B1, HNRNPAB, HNRNPC, HNRNPDL, HNRNPH3, HNRNPR, HOOK3, HP1BP3, HRAS, HSBP1, HSBP1L1, HSCB, HSD17B8, HSDL2, HSP90AA1, HSP90AB1, HSP90B1, HSPB1, HSPD1, HSPE1, HYI, HYPK, ICAM3, IDH3G, IDUA, IFI30, IFI6, IFRD1, IFT25, IFT27, IFT43, IGF1, IGFBP5, IL18, IL1R2, IL3RA, IMMP1L, IMP4, IMPA2, IMPDH2, INPP5F, IPO5, IQCE, IRF2, IRF3, ISG20, ITGA6, ITGB1BP1, ITM2B, ITSN2, JAM2, JMJD1C, JPT1, KARS1, KDM6B, KIAA0232, KIF2A, KIF5B, KLF5, KMT2E, KRAS, KRT18, KRT7, KRTCAP2, KRTCAP3, KRTDAP, KTN1, LAMP2, LAMTOR1, LAMTOR2, LAMTOR4, LAMTOR5, LAPTM4A, LARS1, LBP, LCN2, LEPROTL1, LGALS1, LGALS3, LIN37, LIN7B, LMBR1, LMNA, LMO7, LOXL1, LRRFIP1, LRRFIP2, LSM5, LSM6, LSM8, LTC4S, LTF, LTO1, LY96, LYAR, LYG1, LZIC, MACROD1, MAD2L2, MALSU1, MAP1LC3A, MAP2K2, MAP4K4, MAP7D2, MARCKS, MATR3, MBNL1, MCTS1, MCUB, MDH1, MDH2, MDK, MECP2, MED25, MEF2C, METAP2, METTL25, METTL26, METTL5, MGLL, MGP, MGST3, MIA2, MICOS10, MICU2, MIER1, MIF, MIOS, MITD1, MKI67, MLLT10, MOCS2, MORF4L1, MOSPD3, MPC2, MPHOSPH8, MPZL1, MRAS, MRPL11, MRPL13, MRPL2, MRPL21, MRPL22, MRPL24, MRPL30, MRPL37, MRPL39, MRPL47, MRPL51, MRPL52, MRPL55, MRPS16, MRPS18C, MSI2, MSRB3, MTCH2, MTDH, MTF2, MTIF3, MUSTN1, MVB12A, MYL6, MYL6B, MZT2B, N4BP2L2, NAA10, NAA38, NAA50, NABP1, NACA, NAE1, NAF1, NANS, NAP1L1, NAP1L4, NAPG, NAPRT, NAPSA, NASP, NBEAL1, NBN, NCOR1, NDFIP1, NDUFA1, NDUFA11, NDUFA12, NDUFA13, NDUFA2, NDUFA3, NDUFA6, NDUFA7, NDUFA8, NDUFA9, NDUFAB1, NDUFAF3, NDUFAF6, NDUFAF8, NDUFB10, NDUFB11, NDUFB2, NDUFB4, NDUFB6, NDUFB7, NDUFB8, NDUFB9, NDUFC1, NDUFC2, NDUFS2, NDUFS4, NDUFS6, NDUFS7, NDUFS8, NDUFV1, NDUFV2, NDUFV3, NEDD8, NELFE, NENF, NFIB, NFIC, NFKBIA, NFKBIB, NFRKB, NFU1, NHP2, NIFK, NKAP, NKIRAS1, NKTR, NMB, NMRAL1, NNAT, NOC4L, NOL7, NOL8, NOP53, NOP58, NOSTRIN, NPDC1, NPM1, NPM3, NQO2, NR2C2AP, NR3C1, NRG4, NSMCE1, NSMCE4A, NSRP1, NT5DC4, NUB1, NUCB2, NUCKS1, NUDC, NUDT14, NUDT21, NUDT22, NUF2, NUFIP1, NUPR1, OAS1, OAZ1, OCIAD2, OGFRL1, OPTN, ORC6, OSBPL8, OST4, OSTF1, PA2G4, PABPC1, PABPN1, PAFAH1B1, PAFAH1B3, PAK1IP1, PAM16, PAPOLA, PARK7, PARL, PARP1, PBDC1, PBRM1, PCM1, PCYT1A, PDCD5, PDCD7, PDE9A, PDHB, PDIA3, PDIA4, PDLIM4, PDSS1, PEMT, PET100, PEX16, PFDN5, PFDN6, PFN1, PGLS, PGLYRP1, PHACTR1, PHF14, PHF20L1, PHGDH, PHYH, PICALM, PINX1, PIR, PITPNB, PKHD1L1, PLA2G7, PLAAT1, PLAC9, PLBD1, PLEKHA5, PLIN2, PLTP, PNISR, PNKP, PNRC1, POC1A, POLB, POLE3, POLR1H, POLR2F, POLR2G, POLR2I, POLR2J, POLR2L, PPDPF, PPFIBP1, PPIA, PPIB, PPIG, PPIH, PPIL4, PPM1G, PPM1K, PPP1R12A, PPP1R14A, PPP1R1A, PPP1R2, PPP1R35, PPP2R2A, PPP2R2D, PPP2R5A, PPP2R5C, PQBP1, PRDX1, PRDX2, PRDX4, PRDX5, PRDX6, PRELID1, PRKCSH, PRMT1, PRPF40A, PRRC2C, PRTFDC1, PSENEN, PSIP1, PSMA2, PSMA3, PSMA4, PSMA5, PSMA6, PSMA7, PSMB1, PSMB10, PSMB2, PSMB3, PSMB4, PSMB7, PSMB8, PSMB9, PSMC3, PSMC5, PSMD1, PSMD11, PSMD12, PSMD14, PSMD4, PSMD8, PSME1, PSME2, PSMG1, PSMG4, PTGDS, PTGR1, PTMS, PTN, PTOV1, PTP4A2, PTPMT1, PTPN18, PTPN6, PTPRE, PTRH1, PTTG1, PTTG1IP, PVALB, PYGL, R3HDM2, RAB10, RAB11A, RAB14, RAB24, RAB2A, RABAC1, RABGGTA, RAD23A, RALA, RALBP1, RALY, RANBP1, RARRES2, RASGRP2, RBM25, RBM39, RBM5, RBM8A, RBMS1, RBMS3, RBP1, RBP2, RBP4, RBPMS, RBX1, RDX, REEP3, RENBP, RER1, RETN, REXO2, RFC1, RGS12, RHOQ, RIIAD1, RIOK3, RMDN1, RNASEH2B, RNASEH2C, RNASEK, RNASET2, RNF10, RNF130, RNF181, RNF216, RNH1, RNMT, ROCK1, ROMO1, RPAIN, RPL10, RPL10A, RPL11, RPL12, RPL13A, RPL14, RPL18, RPL18A, RPL19, RPL22L1, RPL23, RPL23A, RPL24, RPL26, RPL27, RPL27A, RPL28, RPL29, RPL3, RPL30, RPL31, RPL34, RPL35, RPL36, RPL37, RPL37A, RPL38, RPL4, RPL7A, RPL8, RPL9, RPLP0, RPLP1, RPLP2, RPN2, RPP21, RPP30, RPS11, RPS12, RPS13, RPS14, RPS15, RPS15A, RPS16, RPS17, RPS18, RPS19, RPS2, RPS20, RPS21, RPS23, RPS24, RPS27, RPS27A, RPS27L, RPS28, RPS29, RPS3, RPS3A, RPS4X, RPS5, RPS6, RPS7, RPS8, RPS9, RPSA, RRBP1, RRP1B, RRP9, RSBN1L, RSF1, RSL1D1, RSRC2, RTF1, RTF2, RTN3, RUFY2, RUVBL2, RWDD1, RWDD4, S100A1, S100A11, S100A12, S100A13, S100A4, S100A6, S100A8, S100A9, S100P, SAG, SAMD12, SAMM50, SAP18, SARNP, SAT1, SBDS, SBSN, SBSPON, SCAF11, SCFD1, SDAD1, SDC2, SDHB, SEC11C, SEC14L1, SEC61B, SEC61G, SEC62, SECISBP2, SELENOF, SELENOH, SELENOK, SELENOS, SELENOV, SELENOW, SEM1, SENP6, SERBP1, SERF2, SERPINA1, SERPINE1, SF3B2, SF3B6, SFPQ, SGCA, SGF29, SH3BGRL3, SH3KBP1, SHARPIN, SHTN1, SIVA1, SKIC8, SLC20A1, SLC25A3, SLC25A4, SLC35B1, SLC4A7, SLIRP, SLMAP, SLTM, SMAP1, SMAP2, SMC2, SMC3, SMC5, SMC6, SMCHD1, SMDT1, SMIM11, SMIM20, SMTN, SNAPC1, SNCG, SNF8, SNRNP48, SNRPA1, SNRPB, SNRPB2, SNRPD1, SNRPD3, SNRPE, SNRPF, SNRPN, SNX10, SNX14, SNX2, SNX6, SOD1, SOD2, SON, SP110, SPARCL1, SPATA6, SPATS2L, SPC25, SPCS1, SPCS3, SPMIP8, SPRYD7, SPTBN1, SREK1, SREK1IP1, SRFBP1, SRI, SRP19, SRP72, SRPK1, SRPK2, SRRM1, SRRM2, SRSF11, SRSF2, SRSF5, SRSF7, SSB, SSR4, STAB1, STAP2, STAT3, STAU1, STOML2, STRN, STX8, STXBP2, SUDS3, SUGT1, SUPT3H, SURF2, SUZ12, SVIL, SWI5, SYNCRIP, SYNGR1, SYNRG, TACC3, TAF10, TAF11, TAF1D, TALDO1, TAMM41, TAPBP, TASP1, TATDN1, TBC1D12, TBC1D7, TBCA, TBCB, TBL1X, TCEA1, TCERG1, TCF25, TCF4, TCF7L2, TCIRG1, TECR, TESC, TFDP2, TFF3, TFPI, TFPI2, TGS1, THEM5, THOC2, THUMPD3, THYN1, TIMCC, TIMP1, TJP1, TJP3, TKT, TLK1, TMBIM4, TMEM126A, TMEM134, TMEM147, TMEM176A, TMEM176B, TMEM205, TMEM208, TMEM220, TMEM256, TMEM258, TMEM41B, TMEM50B, TMEM59, TMEM65, TMEM91, TMF1, TMOD3, TMSB10, TMSB4X, TMX4, TNFSF10, TNFSF13B, TNNI2, TNNT1, TNNT3, TNRC6B, TOMM5, TOMM7, TOP1, TPD52L2, TPM1, TPM2, TPM3, TPM4, TPR, TPRKB, TPT1, TRA2B, TRAPPC10, TRAPPC2, TRAPPC6A, TRAPPC6B, TRDMT1, TRIM37, TRIP6, TRMT112, TRMT6, TRNAU1AP, TRPT1, TRPV2, TSC22D3, TSKS, TSLIG1, TSPO, TSTD3P, TTC19, TTC3, TTR, TUSC2, TWF1, TXLNG, TXN, TXNDC17, TXNL1, TYMP, TYROBP, TYW3, U2AF1, U2SURP, UBA52, UBAP2, UBB, UBE2A, UBE2C, UBE2D2, UBE2F, UBE2H, UBE2N, UBE2Q2, UBL5, UBL7, UBN1, UBN2, UBXN1, UBXN11, UBXN4, UCHL3, UCHL5, UCP1, UFD1, UPF3B, UPP1, UROD, USP15, USP16, UTP18, UXT, VAMP3, VAMP5, VARS1, VBP1, VCPKMT, VIM, VPS13A, VPS26B, VPS28, VPS29, VPS36, VSIG2, VTI1A, VTI1B, WASHC3, WBP4, WDR43, WDR74, WFDC2, XAF1, XPA, XRN2, YAF2, YBX1, YEATS4, YIF1A, ZC3H10, ZC3H11A, ZC3H13, ZC3H15, ZCCHC17, ZCRB1, ZFAND2A, ZFAND2B, ZFAND5, ZFAND6, ZFP91, ZG16, ZKSCAN1, ZMAT2, ZNF154, ZNF326, ZNF593, ZNF791, ZNHIT1, ZNRF1, ZRANB2
Column: elife-70692-supp2.xlsx-table3F-geneR1A_uniq

Genes (149): ACOT13, ADK, ADRM1, ADSS2, ALKBH7, AMZ2, ATP5F1A, ATP5F1B, ATP5IF1, ATP5MK, AURKC, AXDND1, BANF2, C11orf97, C15orf61, C16orf95, C1orf56, C20orf141, C5orf46, C5orf58, CABS1, CALM2, CCDC34, CCDC82, CCNB2, CCT2, CDV3, CEBPZ, CEP112, CFAP276, CHMP2A, CHPT1, COMMD1, COMMD6, COPS3, COX17, COX6C, CPSF3, CREB1, CWC27, DNAJC21, DNAJC5B, DRG1, DYNC1LI1, EDF1, EFCAB10, EFCAB11, EFCAB13, EIF1, EIF5A2, EWSR1, FAM229B, FAU, FHL5, GAPDHS, GARIN5A, GKAP1, HAGH, HEMGN, HNRNPH3, IFT57, KDELR2, KLHDC9, LCMT1, LPP, LSM3, MICOS13, MISFA, MLF1, MTFR1, MZT2B, NAA38, NASP, NDUFA8, NDUFB4, NDUFC2, NDUFS3, NRDC, NUDCD3, ORMDL2, P3R3URF-PIK3R3, PHF7, PLAAT1, PRDX6, PSMA4, PSMC5, PSMD4, PSMD6, PTMA, PTOV1, RABAC1, RAD23A, RBIS, REC114, RLIG1, ROPN1B, RPL10, RPL15, RPL17-C18orf32, RPL27A, RPL31, RPL35, RPL38, RPN2, RPS13, RPS2, RPS24, RPS25, RPS27, RPS28, RPS3, RPS4X, RPS6, SECISBP2, SKP1, SLC39A13, SNRPA1, SNRPB, SNRPC, SNRPF, SPATA18, SPATA6, SPMIP3, SPMIP6, SREK1IP1, SRSF5, SSBP1, ST7L, SUB1, SUCLA2, SUPT3H, SURF2, SYCP1, TAFA2, TCP1, TEX35, THYN1, TMEM219, TMEM258, TMEM59, TMEM89, TNRC6B, TOMM5, TPPP2, TPT1, UBXN4, VRK1, WDR54, ZCWPW1
Column: elife-70692-supp5.txt--human_gene_name
Caption: are significantly correlated with the pseudotime (|Spearman’s correlation| > 0.1, Bonferroni-corrected p-value < 0.05, **Supplementary file 5**)  Regulated alternative splicing events in spermatogenesis.The list of genes with significantly regulated alternative splicing during sperm development. Each line contains information about the number of cells, Spearman’s correlation, and its p-value for the human gene and also the same information (based on the mouse and mouse lemur sperm data) for its orthologous genes in mouse and mouse lemur genomes

Genes (75): ADRM1, ALKBH7, AMZ2, ATP5IF1, AXDND1, BANF2, CCDC34, CCDC82, CCNB2, CDV3, CEP112, CHMP2A, CHPT1, COMMD1, COMMD6, COPS3, CREB1, CWC27, DNAJC21, DNAJC5B, DRG1, EIF1, EIF5A2, FAM229B, FAU, FHL5, GAPDHS, GARIN5A, GKAP1, HAGH, HEMGN, HNRNPH3, IFT57, KLHDC9, LPP, MLF1, MTFR1, NAA38, NASP, NDUFB4, NRDC, NUDCD3, PHF7, PRDX6, PSMA4, PSMC5, PSMD4, PTOV1, RABAC1, RAD23A, REC114, RPL31, RPL35, RPN2, RPS13, RPS28, RPS3, RPS6, SECISBP2, SLC39A13, SNRPB, SPATA18, SPATA6, SREK1IP1, ST7L, SUPT3H, SURF2, TEX35, THYN1, TMEM59, TMEM89, TNRC6B, TPPP2, UBXN4, WDR54
Column: elife-70692-supp5.txt--lemur_gene_name

Paper: PMC8563012 (part 4 of 4)
